Paper: PMC10104878 (part 95 of 99)
Source: Rummagene, which extracts columns of genes from supplementary tables. Genes are given as human symbols even where the study used another organism, and not in the table's order.

Column: 41419_2023_5788_MOESM4_ESM.txt--Unnamed_33
Caption: combining the ARACNe inferred TF targets and the TF target database (ARACNe_hTFtarget_combined, Supplementary Table **S3**)  Supplementary Table S3
Genes (85): PRDM11 OTUD7B ARID5A PLXND1 MMP9 TRAF1 ALDH1A3 KHDC4 FUZ PPIF SCNN1A C4BPA MT2A RFC2 CRKL RBM34 SLC34A3 ZNF821 LAPTM5 AIF1 SAG UBOX5 PIGA SOCS7 TRIM14 AP1M2 ISOC2 MYNN IL6R COPS7B SOCS3 UBE2D1 KCNK4 NFATC3 GIMAP4 SNRK DGKZ PDGFB DND1 BACH1 USP2 LITAF H3C3 USP39 DOK4 EDEM2 HSPA6 FLNC ABCB8 JAG1 OLFML3 PTTG1 SIPA1 PCGF2 IER3 MBNL1 COL13A1 GYS1 PDE4A DOP1A ARMC2 PARVB DNMT1 MYBPC2 FXYD5 PRR14 PTK7 NECTIN4 MATN3 KIF2C MUS81 LPP CCDC59 BSG HLA-DMB ZNF44 CYTH4 RBMS1 CD4 TNXB RNF130 TENT5C GAS7 KISS1R IDUA

Column: 41419_2023_5788_MOESM4_ESM.txt--Unnamed_34
Caption: combining the ARACNe inferred TF targets and the TF target database (ARACNe_hTFtarget_combined, Supplementary Table **S3**)  Supplementary Table S3
Genes (82): NUDT16L1 MPEG1 NCF4 GBP2 BFAR CAPRIN1 PIM1 C10orf88 YJU2B MYD88 EML3 PMAIP1 VDAC3 INCENP POLD4 MESP2 LRP10 RTEL1 RNF5 FAM178B NCAPH FER SETDB1 PIK3R5 FCMR SYMPK GBP3 RNASEH2A RIN1 PTPN14 TNFAIP8 H3C8 ULK4 CALCB SHC1 ZCWPW1 PDZD2 EFTUD2 VARS1 NMNAT2 YME1L1 TRAIP GSN ITSN2 ANO6 ALOX5AP MPDU1 SPTBN1 DHRS12 EIF1 DBP EHD1 FOSB ARMC9 SLC9A5 CHSY1 HLA-B MFNG RHOV CHERP H2AX SLC25A37 SEC61A1 FXYD6 RBMS1 AGRP BCAN BIN2 DPEP3 PAM RBM6 PDIA3 LSM2 ATG2A AKT1 DOCK8 MR1 ATF2 RUNX2 ZBTB17 SULT2B1 KLF16

Column: 41419_2023_5788_MOESM4_ESM.txt--Unnamed_35
Caption: combining the ARACNe inferred TF targets and the TF target database (ARACNe_hTFtarget_combined, Supplementary Table **S3**)  Supplementary Table S3
Genes (83): THBS1 CISH AURKB IL6 SH2D3A RGS16 IL17RA EPAS1 KATNB1 EIF5A FST SH3BP2 CLK2 PTK2 PHLDA2 APP TFAP4 CAST IVNS1ABP ODR4 CHD7 MEST ATP5MG GYS1 SULT2B1 MRPS30 ETV7 LPIN1 RAB30 ANXA2 KANK2 TMCO2 RPGR DPM2 BCAS4 FCER1G RUNX1 MCAT PRSS8 BCL2L12 ACOX3 IFNAR2 S100A5 IQCC GSG1 ACTA2 HIVEP3 RGS14 SERPINH1 MUC1 PSME1 RSPH1 ABCA1 PLOD2 KIAA0319L TG TIAM1 DCST1 SLC39A1 DBN1 LRP5 EHD1 FEM1C RRM2 PSTPIP1 ARHGAP24 MAP3K5 ATP6V1G2 EMP1 UPK2 TSPAN4 CHD1L SSR1 EDN2 TROAP SLC25A39 SLU7 EHBP1L1 GNA15 RASSF5 ZNF704 IRF2 CEP68

Column: 41419_2023_5788_MOESM4_ESM.txt--Unnamed_36
Caption: combining the ARACNe inferred TF targets and the TF target database (ARACNe_hTFtarget_combined, Supplementary Table **S3**)  Supplementary Table S3
Genes (82): CSF3R WNT10B EMP3 RPL5 ZPBP ADGRA2 CLDN6 HELZ INPP5D EFEMP2 SLIT1 ARHGAP18 LRRFIP1 FUT1 RGS12 SLC43A3 UBXN11 PELI3 SLC44A4 UCP3 TYSND1 B4GALT5 UBE2I HNRNPM SERPING1 NFATC4 ELN ALMS1 LARP1 ECE1 ERCC6 IER3 METTL2B IDS CROT ACTB NCOA6 PDXK HROB SLC48A1 ERG MED1 CLIC1 TLE4 CBFA2T2 S100P CISH ZGPAT TBC1D22A ERN1 ERCC1 CDKN3 TSC22D3 PPP2R5D DCTN4 CST7 REXO2 RAB27A GJC1 YWHAZ CABP4 CASP4 TSPAN32 C21orf91 CLP1 LY96 VWA3A CSF1 FASN APOL1 ENTR1 SLC23A3 S100A11 SLC39A14 ZNF711 AP4M1 USP7 RAB1A FKBP15 INPP5B SLC25A17 NDUFB7

Column: 41419_2023_5788_MOESM4_ESM.txt--Unnamed_37
Caption: combining the ARACNe inferred TF targets and the TF target database (ARACNe_hTFtarget_combined, Supplementary Table **S3**)  Supplementary Table S3
Genes (80): SSBP4 MAX NUP205 MMP14 ARAP1 SLC7A2 CASP8 KCNN4 CDCA2 STAT1 DDX3X TWSG1 PYM1 PXN GBP1 MAST2 CRIPT SHC1 G6PD NFYC C3 LY96 ETS2 GHRHR P2RX4 CDV3 NLRP1 RPP14 FUT6 EHD2 RNASEH2A HSPA8 SCN3A TPM2 ANXA2 ADAMTS9 CSDC2 SFXN3 CCDC13 TES DUSP1 SPINK4 LOXL1 ITGAL PRPF19 EZR FGF21 EIPR1 ZKSCAN3 FKBP8 DDIT4 PPIB RAB5C ZBTB7B UAP1 ESAM DPEP2 CCDC50 ZBTB16 PRKCZ COX6B2 KASH5 CENPA LPIN3 PTPN14 JAK1 TSEN34 MYH9 EPS8 TRAM2 STARD10 CYP1A2 OPA1 NINJ2 MAP1S RSPRY1 ANAPC1 WDR18 CCNJL NOLC1

Column: 41419_2023_5788_MOESM4_ESM.txt--Unnamed_38
Caption: combining the ARACNe inferred TF targets and the TF target database (ARACNe_hTFtarget_combined, Supplementary Table **S3**)  Supplementary Table S3
Genes (78): HNRNPL RREB1 LMAN1L DNAJB1 EFEMP1 ELK4 SPAG5 SFT2D3 PLEKHH1 EXTL3 MBOAT7 GPBAR1 FNDC3B RRAS CLIC4 MEX3A CDC25C ZNF444 PDLIM4 FUCA1 TNFRSF12A LPP DLG1 FBXL19 ARHGDIB DDIT4 SF3B2 CCDC9 GCHFR POFUT2 CBX1 PXN AGTRAP NEU3 SGK1 DNAJC14 BCL6 TJP3 POLR2E UBE2C ZCCHC10 NHLH1 PIP5K1C CD164 FLNA GAMT ATP5MC2 PYCR1 SMARCA4 SIRT6 SOCS1 ZYX TBC1D2B TM4SF18 MCL1 FKRP ARPC5 GPR132 FGFR4 SLCO2B1 SPEF1 TMEM63A NKIRAS1 CCDC97 RAB4B ECD LRRC32 SAMD4A BRD1 MAP7D1 CLASP2 TRMT1 STARD10 GUCA2A PPP1CA TM9SF4 BTG2 SP140L

Column: 41419_2023_5788_MOESM4_ESM.txt--Unnamed_39
Caption: combining the ARACNe inferred TF targets and the TF target database (ARACNe_hTFtarget_combined, Supplementary Table **S3**)  Supplementary Table S3
Genes (75): F2 ZBTB45 TRAP1 PPP4C CDCA2 ACAD10 TRIB1 INTS1 ILK KRCC1 MARK2 DNM2 LDLR FLT3LG PDGFB GPS2 PHLDA1 FBXO28 USP30 SLC20A2 PLAAT2 DNTTIP1 TOB1 FOLR3 ELL CAPN10 ZNRF2 NECTIN1 PMM2 DRC4 YWHAQ NOLC1 PHB2 PLEKHG2 G6PD GTF2A2 ADCY4 ANGPTL4 ATN1 ZDHHC18 TNFRSF10C NAB1 FOXN3 DLST LCN12 ZIK1 CD276 CXorf38 PARP10 SRF GDPD3 BAZ2A PTK2 IRF6 GGA1 TGM2 CHEK2 APOL2 IL5RA MAP2K7 RBM20 NKAIN4 MMP14 TNFAIP8 BHLHE40 HRH3 MDGA1 C2 RAB27A SCARB1 SRRM1 MUC1 CDC25B PRDX4 PUM2

Column: 41419_2023_5788_MOESM4_ESM.txt--Unnamed_40
Caption: combining the ARACNe inferred TF targets and the TF target database (ARACNe_hTFtarget_combined, Supplementary Table **S3**)  Supplementary Table S3
Genes (73): AGAP2 NCAN TBKBP1 CDCA5 CCL2 HYOU1 NEDD1 BIN3 C9orf50 SCARB2 GCNT1 EFEMP2 CYP20A1 BOP1 SEMA4D CDC50B GLMN ACSL5 KALRN POLD4 H1-4 NFAT5 TPM1 FCGRT SH2D2A VIM PIP4K2B GNB3 SLC67A2 CHAF1A SOX7 APOL2 PPP5C CBX3 PALLD FOXC2 TES ERRFI1 IL4R PDLIM7 ZNF320 ASXL1 IQGAP2 GALNT5 THBS1 RNASEH1 GANAB NACC1 SLC14A1 CSF3R MARK2 CIRBP PEX10 UTRN MED15 STK11 POFUT1 UPB1 CBARP CDCA3 GP9 ATF3 HSPA1L SIT1 BRPF1 MYH9 IRAK2 TRIM2 TNFRSF12A NFIA CA9 DGAT2 C2orf81

Column: 41419_2023_5788_MOESM4_ESM.txt--Unnamed_41
Caption: combining the ARACNe inferred TF targets and the TF target database (ARACNe_hTFtarget_combined, Supplementary Table **S3**)  Supplementary Table S3
Genes (73): TNNC2 ZMYND10 TMTC2 VCL RAB3IP CDYL AFF1 MEF2D BRD7 ANKRD13B EIF3M FOXH1 RTKN2 CRLF3 PDE9A CD74 ZNF117 GPR137 HEXB MYADML2 TRIM56 ITK MYDGF SCAMP1 GADD45G CNPY3 HMGA1 MON1B GRIN1 JUND AHNAK MAP3K14 VIL1 PGF DCLRE1A SMARCD3 CAPG GLUD1 ZBTB7B SWAP70 MFSD1 SERTAD3 ZNF627 AGER MAFK CLSPN MSL1 IL16 FLNA SERPINE1 METTL27 ITGA3 SPC24 ATP2A2 SBF1 RNF141 HNRNPUL2 TMEM204 PTPRJ LRRC56 GTF3C5 KRT36 EIF3D MAPK8IP3 SEC24A CEBPE LRCH3 SEMA4C VMO1 CCDC127 PTBP1 SS18L2 DDAH2

Column: 41419_2023_5788_MOESM4_ESM.txt--Unnamed_42
Caption: combining the ARACNe inferred TF targets and the TF target database (ARACNe_hTFtarget_combined, Supplementary Table **S3**)  Supplementary Table S3
Genes (70): NFAT5 GCKR PTPN1 PDLIM7 SOCS3 RREB1 DNAH1 ATP6V0A2 NMI KRT86 LSR HMG20A PGPEP1 SYTL2 ADGRA2 MCM3AP DNAJB13 KCNJ2 CLNS1A PRR5 GUCY1A2 ITGA5 CLIC4 NASP PLPP3 TOP2B CRIM1 BMAL1 PNPLA2 PMEPA1 IFITM1 NEK6 ANKRD13B TFB2M DEGS2 FRMD8 TMEM131L ANXA2 EHD4 CKAP2L ALDOB DHX33 ATN1 CNR2 GNA13 PYCARD GMPR2 ARFGEF2 VPS37A JMJD4 LEPROT HMOX1 RANBP1 VAMP2 GRWD1 IL6 SLC30A9 MAP2K2 E2F2 MMP17 CHI3L2 PML P4HTM GPR84 ELMOD2 STAT5B TBC1D10C PDP2 ACTL6A BCL6

Column: 41419_2023_5788_MOESM4_ESM.txt--Unnamed_43
Caption: combining the ARACNe inferred TF targets and the TF target database (ARACNe_hTFtarget_combined, Supplementary Table **S3**)  Supplementary Table S3
Genes (68): NFE2L1 PRDX6 TP73 SPTLC1 ZKSCAN1 NUMA1 DGUOK ARPC2 SPAG8 ADSL CACNB1 PSMB9 MCC GNA13 CKB ECT2 DCLRE1A FILIP1L MTSS1 CXCR4 EPHB3 RAET1E EFCAB5 CDV3 GPHN NCAPH BLVRB C1RL DLG5 RNPS1 PHLDB2 ADAM28 STK40 DYRK3 ALKBH2 FAM241A PLAU ALOXE3 TGFB1 GP9 PRR7 EEF2K ANKS3 EML3 CHIT1 HSPG2 MAP2K3 MAP7D1 NNMT GRK6 MT3 KSR1 MYO1C PTMS LCK ITGA5 RAI14 JDP2 RASSF7 KRT80 RAB27A ATP5PO FAM110A LAMA5 ITPK1 SUFU ITPR1 AKAP13

Column: 41419_2023_5788_MOESM4_ESM.txt--Unnamed_44
Caption: combining the ARACNe inferred TF targets and the TF target database (ARACNe_hTFtarget_combined, Supplementary Table **S3**)  Supplementary Table S3
Genes (69): UBE2T PSME1 P3H1 CRH HROB NISCH SEMA3B AP1M2 MAZ MACF1 DPF1 TAGLN2 RCBTB2 KLRG1 ALG8 CYBC1 MZF1 GNB1 CSF1 RHBDL1 ZNF775 HUWE1 RARG ARF4 LATS2 PXN RAB8A EEF1D ICAM3 DNAJB12 JUNB CLIC1 ANXA1 HIRA HES6 PLAAT2 GRM4 SAMD10 ALPK2 UCP3 EGR2 GPR4 EIF4G1 CIITA AMHR2 GBP2 COL11A2 LAD1 MED28 TUT7 PCMTD1 HAT1 SLC29A1 BRD2 CRIM1 TK1 AHCY EXOC5 ARL4C GINS4 MLPH ALKBH3 LRRC8E STEAP3 TG TBC1D22B CEP164 SLC7A1 ITPKC

Column: 41419_2023_5788_MOESM4_ESM.txt--Unnamed_45
Caption: combining the ARACNe inferred TF targets and the TF target database (ARACNe_hTFtarget_combined, Supplementary Table **S3**)  Supplementary Table S3
Genes (69): CD276 VIL1 EIF3B ATP6V0A2 FUT6 VPS11 TUBB DNAH17 C1S RALBP1 RAC2 YWHAE PTPN1 HLA-DMA AP3D1 DR1 METRN ARID5A LGALS4 ARMC7 RAB8B IGFBP7 SLC17A7 FNDC3B ITPRIP APOBEC3D MLPH CAMKV ENTPD1 LRRC32 HYOU1 CDC42BPG SPTBN4 GTPBP2 IRAK4 MKI67 TEF CLIC1 GSG1 ARF6 OTUD1 FJX1 FASTK KIF11 MMP1 CUL7 LRCH4 SAC3D1 KPNA4 ANP32A NDOR1 CTSB B3GNT3 TMC6 FGFBP3 GPT2 GMIP RRAS2 DCPS KLF7 TOP2B ORAI2 OSGEP SLC12A4 CRY2 ETV1 NT5DC2 TGFBR3 MYOF

Column: 41419_2023_5788_MOESM4_ESM.txt--Unnamed_46
Caption: combining the ARACNe inferred TF targets and the TF target database (ARACNe_hTFtarget_combined, Supplementary Table **S3**)  Supplementary Table S3
Genes (67): LDHA LIN54 SLC6A6 PHLDA2 CASP1 ARMC7 MPL USP3 PACS1 GLG1 ERC1 TP53TG5 SAMD10 RNF151 HLA-DMB NPAT COQ2 PHTF2 FBL PAFAH1B3 GNA15 EHMT1 KLF6 PLPP3 FAM167B RAD9A MALL GRB7 MAP3K2 CAV1 SMARCC1 SPEF1 MLH3 ISG20 KIF22 KCTD12 BAX PCDH12 RBM4 TM2D1 EZH2 RALB COPZ1 BAAT SERPINE1 UBTF PARP6 TRIM14 ACSM3 NR1D1 DNPEP MAFF SCRT1 TCN2 KPNA4 WDR48 CDK5R1 SOD2 FBXL16 PLK3 TBL1X GZMM PTOV1 LRRC8A XRN2 ALLC AKAP13

Column: 41419_2023_5788_MOESM4_ESM.txt--Unnamed_47
Caption: combining the ARACNe inferred TF targets and the TF target database (ARACNe_hTFtarget_combined, Supplementary Table **S3**)  Supplementary Table S3
Genes (65): ZNF862 GADD45B PLK3 CD72 PHETA1 BMP4 TMCO6 ABHD6 DOK1 LGALS1 ATF3 GUCY1A1 RAC2 MAPK11 PIMREG HSPA1A SLC7A8 STING1 SH3BGRL3 MMP2 RAB11FIP4 ADM METRNL TBKBP1 PICALM PLD2 SLAMF7 RNF166 SERP1 HNRNPA1 CA9 SH3PXD2B GSPT1 LTA4H VAMP8 MCM10 SGF29 TMED4 NRL LAMB1 CREB3L4 MRM2 RMND5B NRBP1 LEPROT PARP11 MBTPS2 TRADD BICDL2 SHE NFIB NET1 DTNB ANKRD24 SIPA1 POFUT1 COPZ1 GCN1 RREB1 PHF19 H1-3 MGAT3 ANKRD49 PPP1R15A TMBIM6

Column: 41419_2023_5788_MOESM4_ESM.txt--Unnamed_48
Caption: combining the ARACNe inferred TF targets and the TF target database (ARACNe_hTFtarget_combined, Supplementary Table **S3**)  Supplementary Table S3
Genes (65): RFX5 CARMIL2 TSPAN4 SF3B3 SQLE MYB CSNK1D FLI1 TYROBP MUC2 LGALS8 AASDHPPT LIAS PHPT1 MSN LRP10 PPP1R9B OBI1 FAM234A RHOD RIBC2 ZNF217 LYVE1 LAMC1 VKORC1 SERPINH1 FLNA PARP16 C12orf60 GALM LATS2 RAD23B C10orf95 PIP5K1A USO1 ANKRD22 JCHAIN PLCB2 CCDC88B GFPT1 ERBB3 ZNHIT2 NLGN2 S100A4 GORASP2 MRE11 NRSN2 ATAD2 MYADM POLRMT PLXDC1 SLC1A5 PHLDB1 PTGS2 NOTCH1 ILKAP TNXB DECR1 IER5L RBSN H3C3 UBAP2L BNIPL TGFBR2 SLC22A23

Column: 41419_2023_5788_MOESM4_ESM.txt--Unnamed_49
Caption: combining the ARACNe inferred TF targets and the TF target database (ARACNe_hTFtarget_combined, Supplementary Table **S3**)  Supplementary Table S3
Genes (64): GM2A BORCS6 RBM10 LOXL1 GOLGA2 PGPEP1 DNASE1L3 ORMDL2 PLD3 TRPV2 P2RY6 NEDD1 CXCR5 H1-10 NCOA3 LMNA CDYL UBE2T ACTN1 SLC5A2 HLA-E PDE4C PPARGC1B RNF151 MACF1 LEMD2 RNFT2 TGM2 CBX4 IL2RA CIB2 P4HA2 HDAC1 LATS2 POLDIP3 THG1L IKZF1 LRP5 TLR5 ALDH5A1 CDKN2AIP GTF2H1 CXCL17 CLU PRPSAP2 NUP93 NR0B2 HSPG2 CYP2A6 TTLL5 DNAH17 NFKBIZ SPAG8 SLC39A7 SHC1 H4C2 VARS1 GLIPR2 CLCF1 UBE2G2 AVPI1 TP53I13 MGAT1 REV1

Column: 41419_2023_5788_MOESM4_ESM.txt--Unnamed_50
Caption: combining the ARACNe inferred TF targets and the TF target database (ARACNe_hTFtarget_combined, Supplementary Table **S3**)  Supplementary Table S3
Genes (62): TFG TRABD PFKFB3 MCAM IQGAP1 ABT1 COMT PPP1R12C P2RX6 TPP2 RPL15 PHC3 AURKB DUSP3 DOK3 LPAR2 HMBS ANG PLXNB1 PTPRH SLIT1 RELA EEF1D ATG5 TPM4 LSM14A RETREG3 GPT EML3 OCEL1 BLVRB PNPLA2 MCC HLA-F CENPQ ITK DSE THRA PA2G4 SSTR3 SLC1A5 NFE2L2 EDC3 MC1R PLK1 RASSF7 AR CLTB THBS1 FAH H4C4 PKN3 CAMK4 PLXDC1 TOPBP1 PPP1R15A EDEM3 GATAD1 MEF2A MAP7D1 BNIPL PTCH2

Column: 41419_2023_5788_MOESM4_ESM.txt--Unnamed_51
Caption: combining the ARACNe inferred TF targets and the TF target database (ARACNe_hTFtarget_combined, Supplementary Table **S3**)  Supplementary Table S3
Genes (59): PHLDB2 ANO1 NUCB2 SCARB2 EIF4G2 SLC35A2 MAZ SEL1L MXRA7 SPINT1 NPC1L1 CCDC40 C5AR1 HEXB IL16 NVL EEF2 HM13 ZFP36L2 DPP6 IFI35 MUL1 PURA CAPNS1 H2AX NUP54 IQGAP1 MEX3A CELSR1 MGST2 PXN H4C7 LRBA IL12RB1 ECM1 PWWP2B REN DUSP1 PI16 PATL1 POLE PAQR4 KCTD5 DENR PKNOX1 EPB41L2 LHPP COMMD8 TRIM35 ZNF764 P2RY2 SPMIP4 LMAN1L IFT81 SLC2A14 CSNK1G2 MTF1 COX19 LCK

Column: 41419_2023_5788_MOESM4_ESM.txt--Unnamed_52
Caption: combining the ARACNe inferred TF targets and the TF target database (ARACNe_hTFtarget_combined, Supplementary Table **S3**)  Supplementary Table S3
Genes (59): TENT2 COQ5 AKTIP ANXA5 UTS2R HPN MBD2 MYO1B ZC3H12A ZBED4 WDR1 H1-6 PADI3 MYO1E IL18BP CASP10 HIRIP3 EPM2A MGA IFFO1 DNAJB1 CSTB KBTBD4 TYROBP EML3 ABHD11 BCL3 P4HA2 GAB3 ST3GAL2 SOCS3 SPACA4 SLC49A3 IRF2 CALHM6 CHSY1 CD81 DCLK2 S100A2 RNASET2 CELSR2 BHLHE40 HMCN1 MPDU1 NUP98 HMMR AAAS RBM4B RAD17 POLR3D RAP2B CCDC9 MGAT4B RASSF8 R3HDM2 FOSL1 USP2 RAD23A TTC23

Column: 41419_2023_5788_MOESM4_ESM.txt--Unnamed_53
Caption: combining the ARACNe inferred TF targets and the TF target database (ARACNe_hTFtarget_combined, Supplementary Table **S3**)  Supplementary Table S3
Genes (60): EPOR ZNF205 RENBP CAPZB RAB11B MED24 JUNB SPTBN2 ADORA3 SAFB2 SH2D3C ITGA2B MIDN PER2 CPT1A GBE1 KIF14 KPNA2 ALG12 PLEKHA6 ARHGAP19 AHSA1 SMARCAL1 TNS4 SLC12A3 HYAL1 ITGB1 MYH9 CDCA4 EIF4A2 MGRN1 SOD2 CRK PGM2 GIPC1 NOTCH1 HK2 P2RX4 STX10 TSPOAP1 PARVB EAPP MOV10 KRT17 B4GALT5 DNASE1L2 MYD88 UBE2H PTAFR REST NAB2 NECTIN1 KLF9 PARD6B CEP250 SMARCA2 LMNA MYADM SUPV3L1 DPY19L1

Column: 41419_2023_5788_MOESM4_ESM.txt--Unnamed_54
Caption: combining the ARACNe inferred TF targets and the TF target database (ARACNe_hTFtarget_combined, Supplementary Table **S3**)  Supplementary Table S3
Genes (59): LBR PCOLCE LIMD1 IGFBP2 PCGF2 VASP SLK NDRG1 ID1 EDC4 FRG1 FCHO2 NUCB1 MBD2 ATE1 TMSB10 NFATC1 ZNF575 KCNJ12 MUC1 CSTA SKI PI4K2B AGFG2 PPP1R13L CEP55 PTRH2 DENND4B NEK9 IQSEC2 ANAPC2 NUCLEOLIN RNF208 MET ELAVL1 SS18 CLIC5 ARHGAP29 HIP1 ATN1 CPNE2 SPCS2 GPR4 GIMAP6 NKG7 PYCR1 ITGAD SYNGAP1 CSF3R SULT1B1 UNC93B1 SERPINH1 FOSL2 KHK RORA THRA IPO13 S100A11 CARD10

Column: 41419_2023_5788_MOESM4_ESM.txt--Unnamed_55
Caption: combining the ARACNe inferred TF targets and the TF target database (ARACNe_hTFtarget_combined, Supplementary Table **S3**)  Supplementary Table S3
Genes (59): PUM3 TMEM70 SIPA1L1 NOTCH4 TP53I13 LSG1 FHL2 ZNF579 NCOA6 ADAM15 CHD4 LAMA5 ATP2A1 AGRN MYC CNNM2 WWTR1 PPP1R12B MYD88 NAP1L1 CLEC4A TMEM184A INAVA NDRG2 CITED2 SUPT16H PRKAB1 PLAT SCAMP4 TRAM2 GGPS1 IDUA MMP19 GPC2 IVNS1ABP POLK HM13 PHLDA1 PRKCE CUEDC2 SLC34A1 GADD45A P4HB ITGB6 SLC35E1 CST3 TUBGCP2 IRAK1 MAPK8IP3 YLPM1 ADAT3 KLHDC8A SKP2 NPDC1 GRK3 KLK13 STARD5 GART CLIC4

Column: 41419_2023_5788_MOESM4_ESM.txt--Unnamed_56
Caption: combining the ARACNe inferred TF targets and the TF target database (ARACNe_hTFtarget_combined, Supplementary Table **S3**)  Supplementary Table S3
Genes (60): TROAP IL6R PRRG2 ZMAT2 NR4A2 ACD SNRNP70 CX3CR1 SLC7A4 NGLY1 YPEL1 MFAP1 MAFF EPO BRME1 ZNF710 BCL7C SPTBN4 PTPN6 MAST1 LAMB1 BTF3 MAP3K6 ZNF296 RAB17 ASPH ITGB7 KIAA1614 PDLIM7 GAPDH C1QTNF1 FNDC3B PRKD3 LRCH4 CASP8 SCAP DYRK1A SAMD4B HJURP CDK10 NUCB1 KLF6 CYP11A1 MPZL1 LSM1 TSHZ1 NNT SLC16A3 SLC35E1 PODXL CAST SCYL2 HCLS1 AGPS ASB13 DLG3 SIRT1 SEMA3F G0S2 SH3GLB1

Column: 41419_2023_5788_MOESM4_ESM.txt--Unnamed_57
Caption: combining the ARACNe inferred TF targets and the TF target database (ARACNe_hTFtarget_combined, Supplementary Table **S3**)  Supplementary Table S3
Genes (59): ISG20 SH3BP1 ZFP36L1 UBE2C ITGB2 PRKAG1 KCNE1 SLC16A3 CA9 ETNK1 DNAI1 TBC1D7 DNAAF8 RHOC AMN1 MEPCE SLC1A4 SLC11A1 POLG ACIN1 CAMTA1 RHOQ NUP62 SERPINE1 AP1B1 SNAI1 MAFF ITPRIP DPY19L1 REXO2 CASK ERH MTHFD1 LAMC1 MYO1B LY6G6D ITGB7 SASH3 COPA PHF20 ZNF784 DEPDC1B HIP1 LAG3 CMTM6 SLC68A1 SH3GL1 PCBP1 TTC39C SPATA13 POLR2K ST3GAL1 PIK3IP1 RANBP17 AAK1 CDK2 CORO1C ADAM11 PYGL

Column: 41419_2023_5788_MOESM4_ESM.txt--Unnamed_58
Caption: combining the ARACNe inferred TF targets and the TF target database (ARACNe_hTFtarget_combined, Supplementary Table **S3**)  Supplementary Table S3
Genes (59): SAFB SAR1B ABCC8 EFEMP2 MYL6 DOCK2 NRP1 ZSCAN10 MAPK8IP3 PFN1 ZNF213 UCP2 MAP4K1 PLOD1 MYD88 WIPI1 RPL3L FUT7 DICER1 LGALS1 VAMP8 PCBP2 EFNA5 CAPN7 SEPSECS ARHGDIB ANGPTL4 GBE1 FCHSD2 FLOT1 ODF2 CCDC6 SYNGR4 BYSL EGFL7 BTAF1 PLK3 SH3GLB2 CD63 SLC39A1 RARG SLC16A3 DCTN1 CMTM6 LZTFL1 PSMD11 CDC37 SV2A HNRNPH3 HERPUD1 ANGPTL2 DIABLO PNPLA7 PTPN1 UCK1 CIP2A EFNA2 PDXP STK40

Column: 41419_2023_5788_MOESM4_ESM.txt--Unnamed_59
Caption: combining the ARACNe inferred TF targets and the TF target database (ARACNe_hTFtarget_combined, Supplementary Table **S3**)  Supplementary Table S3
Genes (56): BMP2K SESN3 BRME1 TLE5 PGLS GAPDH JMJD4 CTBP2 INPP4A KCNH4 RBPJL CORO1C SELENOK CNN1 APEX2 AGT MGAT3 ZNRF1 CLTCL1 SHISA5 SERPINE1 WDR27 SCARB1 RARA SORBS3 BCKDK GLRX BORCS6 BLMH CNOT1 TOMM34 TMEM39A PFAS PFN1 NFKBIZ MYOF WIPI1 NPAT MANEA TACC1 UACA PSMB2 TRIO SACK1D THRA GTPBP2 WDR1 STARD8 FNTB SPMAP1 ESR1 TAPBPL FGF18 BIN2 NUP133 IQGAP1

Column: 41419_2023_5788_MOESM4_ESM.txt--Unnamed_60
Caption: combining the ARACNe inferred TF targets and the TF target database (ARACNe_hTFtarget_combined, Supplementary Table **S3**)  Supplementary Table S3
Genes (56): MB DNM3 CAST ARHGEF4 EXOC2 PRCC ERN1 SYNJ2 STIP1 PSMB4 DUSP1 NACC2 HECTD3 PLEKHG2 GAL3ST4 FLOT2 NECTIN4 ACSL5 ETNK2 DERL2 SLC30A6 CHD9 TENT5A PSMD6 NUP214 TCF25 ZFHX2 IRF1 FUS KIF18A PLXNB2 USP46 KDELR2 VEZF1 GPR107 SNRPG MEX3A RGS3 SLC39A1 DOCK8 ATF3 ARHGEF16 IER3 SNX32 TGFB1 ATOH8 AIF1 EIF1 CARD14 MGAT5 ALOX12 RAD51AP1 AKAP7 HSPD1 IER5 PTPRU

Column: 41419_2023_5788_MOESM4_ESM.txt--Unnamed_61
Caption: combining the ARACNe inferred TF targets and the TF target database (ARACNe_hTFtarget_combined, Supplementary Table **S3**)  Supplementary Table S3
Genes (54): TBC1D15 NFATC1 CFAP251 DSCAML1 CALHM1 PIAS1 TRIM25 MGAT4B ITPRIP HCFC1 SEC31B PXN TXLNA TMF1 PTPN6 RBM12 MYBL2 UNC45A FUT7 NUF2 GNAI2 FUCA1 SYNPO TRAPPC9 ARHGAP18 ZBTB20 RAB1A MYO15A KCTD13 DTX4 NBEAL2 FNDC8 ATAD5 SMAD5 OLFML2A ATP13A3 GRK6 PBX1 RHO DDX41 PLEKHH3 RCAN3 DMAC2L HCRT RAD23A GLA DMC1 TNIP1 RSRC1 CASZ1 SH3GLB1 STK11 TNPO2 PRKCH

Column: 41419_2023_5788_MOESM4_ESM.txt--Unnamed_62
Caption: combining the ARACNe inferred TF targets and the TF target database (ARACNe_hTFtarget_combined, Supplementary Table **S3**)  Supplementary Table S3
Genes (56): EFNA5 WDR1 TRAF3IP3 ABTB2 RNF115 TENT5A LDAH ALG5 MPZL2 FOXH1 CLPB BEST3 ATXN2 DOHH NFKBIA CEP170 SYMPK DMAC2L CNIH3 RHOD FYB1 ANTXR1 TNP2 TENT5B PDK1 MCFD2 SQSTM1 SNX13 PKMYT1 SLC8A2 CD248 CXCL2 EPB41L2 MBD2 KYAT1 EXOC2 ZMYND10 RAB27A RPL8 RNASEH1 TRAM2 PDPK1 RAD23A TOP6BL PRPF40A MKI67 PSMG3 TOM1 SBNO2 GALNT7 SRPX2 CBARP SNAPC5 SET LRRC25 CD4

Column: 41419_2023_5788_MOESM4_ESM.txt--Unnamed_63
Caption: combining the ARACNe inferred TF targets and the TF target database (ARACNe_hTFtarget_combined, Supplementary Table **S3**)  Supplementary Table S3
Genes (54): DUSP5 TAF6 GMFB TUBA1C GNAO1 RHOH TMEM94 ATP5IF1 ZCCHC4 PYGO2 RRP15 TRAM2 UBE2J1 SBNO2 BRME1 CAVIN1 BST2 PLAT THAP2 SGMS2 TRIM31 TMEM115 TNFRSF4 GIMAP8 FOXH1 NOAZFP PGC STAT5B AKT1S1 DUSP1 FTCD LETMD1 SRP72 PLCB3 RBMS1 EPS15 PFKFB4 TYK2 ADARB1 CRABP2 HEXB PLXDC1 C11orf52 ITGAL TERF2 TBC1D4 RAP2B RRM1 PAQR4 RPL18 TMED5 CNR2 EHD2 PCNX1

Column: 41419_2023_5788_MOESM4_ESM.txt--Unnamed_64
Caption: combining the ARACNe inferred TF targets and the TF target database (ARACNe_hTFtarget_combined, Supplementary Table **S3**)  Supplementary Table S3
Genes (55): FUT2 FXYD4 GRK5 RHOB PLTP TNPO1 FUT3 C1orf50 PRDM11 CIZ1 WNK1 GSTZ1 SDF2 LRRC8C NCR3 PTPN9 RCOR2 MAPK7 PFKL ACVR1B CD4 FNDC3B CCNA2 DPM2 MCHR1 FPR2 CPNE7 KLK1 UNC45A PITX3 STK36 CASP4 PARVG CNOT12 ENTPD1 SNRPA1 RIPOR3 RNFT2 CACNA2D2 EML2 KCTD11 EIF2A RPL3L EVI2B HBEGF PLXNB1 NNMT RNF40 APOA2 ACLY MPP3 TMED7 TNS2 TGIF1 CBX8

Column: 41419_2023_5788_MOESM4_ESM.txt--Unnamed_65
Caption: combining the ARACNe inferred TF targets and the TF target database (ARACNe_hTFtarget_combined, Supplementary Table **S3**)  Supplementary Table S3
Genes (51): RAB3D FN1 TUBGCP4 LOX SLC34A3 DPH3 SNRPG GAST NLRC3 SULF2 IL17C TRAPPC6A GABBR1 PKLR NID1 ABHD2 ALDH6A1 RBMS1 DNM3 TGFBI APC RHOBTB3 SETD1A WIPI1 KNL1 PNMT ZBTB38 FAH CCNB1 PRKCD CCL20 CCHCR1 ACSM3 PLOD1 A4GALT SSR4 FOS SEC14L5 ECM1 VGLL4 CSNK2A2 CCDC85B ADM2 S100A14 PJA1 LIN9 PTP4A2 TEAD4 MCTP2 TMOD3 EFNA1

Column: 41419_2023_5788_MOESM4_ESM.txt--Unnamed_66
Caption: combining the ARACNe inferred TF targets and the TF target database (ARACNe_hTFtarget_combined, Supplementary Table **S3**)  Supplementary Table S3
Genes (53): UBA7 CCDC107 GSK3B RSU1 UBTD1 ALOX5 KCNH4 PPP1R13L RPL36 P2RY6 SYNCRIP CCNE1 HSPA1B COQ6 SLC4A2 CTSA PIP4K2B MCL1 MESP2 HFE ELK4 RBP1 MSL1 FGFR2 SYNGR2 CCDC9 C5orf15 TAF2 TYW3 LRRC20 GKN1 DOT1L GTF3C2 GRB10 RPS6KA6 METAP2 PARVG ATF5 IFI30 TLR9 ELK3 MYO1B MAP2K7 TLR1 PI4K2B KNTC1 SCNN1A KCNIP2 CCDC3 LYPD5 ARMC6 KLF5 PLP2

Column: 41419_2023_5788_MOESM4_ESM.txt--Unnamed_67
Caption: combining the ARACNe inferred TF targets and the TF target database (ARACNe_hTFtarget_combined, Supplementary Table **S3**)  Supplementary Table S3
Genes (54): DLGAP5 SMARCC1 MED24 KBTBD2 MAPK8IP3 RCSD1 ARHGAP26 ARAP3 CLDN18 AMPD3 GLS TRPM5 ANXA1 HNRNPA1 SNIP1 FCER2 CDCA4 GZMM SLC25A15 MAX TINF2 WDR82 PCSK4 SERPINB6 NOD2 PRSS36 ISG20 CPAMD8 GNRH2 SEC31A EMP1 MEX3D S100A6 C7orf25 EML3 UBL3 USP2 SHBG FUT7 MAN2A1 KSR1 TYROBP PPP6C TRPV2 CUEDC1 DOCK9 PRDM10 UEVLD SMYD5 ERRFI1 HSPA5 CALD1 SYNE2 FCF1

Column: 41419_2023_5788_MOESM4_ESM.txt--Unnamed_68
Caption: combining the ARACNe inferred TF targets and the TF target database (ARACNe_hTFtarget_combined, Supplementary Table **S3**)  Supplementary Table S3
Genes (53): ADAMTS12 STAT6 DDIT4 MATN1 IGF2R SLC13A4 CDC25B SH3BP2 CHAF1A CEMIP2 FNDC3B ANXA2 PRDM11 TMEM190 HYAL1 PLXNA3 GPR135 JCAD AGRN GPR107 BSPRY CCDC90B MKNK2 STK16 PIM1 MORN1 LDLR VPS54 TOP1MT TNK1 RUNX1 NXPH3 COX16 VAC14 APEX1 POLL RPGRIP1 PIP4K2B WDR36 LAPTM5 CAMK1D TCF12 ALG9 RAB11FIP1 PLEKHM2 SOCS5 SCAMP4 VAMP2 NOCT IFNGR2 TMEM97 ERN1 SRCAP

Column: 41419_2023_5788_MOESM4_ESM.txt--Unnamed_69
Caption: combining the ARACNe inferred TF targets and the TF target database (ARACNe_hTFtarget_combined, Supplementary Table **S3**)  Supplementary Table S3
Genes (52): INSR PRSS22 RP2 VAMP2 MED6 TBC1D2 SENP5 NR2F6 STAG1 PRX ELL CPSF1 SELENOT SMC4 HEXB DNAJC16 KCNQ1 MARK2 DTD1 ZNF3 TAP2 TRRAP STXBP1 PSME1 AEN CDKN1A CHAF1B TNFSF10 SHFL C22orf15 BCL6 PLEK2 CHKA RELA CNNM3 ADGRG3 SPACDR BRI3 AIF1 COTL1 CAVIN2 MYC ZBTB7C DSE GNB3 ARCN1 PIGH PRCC WDR26 SLC29A3 CCT8 CYBC1

Column: 41419_2023_5788_MOESM4_ESM.txt--Unnamed_70
Caption: combining the ARACNe inferred TF targets and the TF target database (ARACNe_hTFtarget_combined, Supplementary Table **S3**)  Supplementary Table S3
Genes (48): CDK7 CFDP1 LRP4 ATL3 PLEK2 CCNP UTP15 MYOF VARS1 SLC39A4 S100A10 ZFYVE1 RUNX1 VAV1 ZNF580 DNAJB13 PRX RACK1 SEC24A TACR2 SENP3 PSME2 STXBP2 ZNF410 PBX2 PDPK1 ZC3H3 MPHOSPH9 CLTA DPYD JPT1 MEI1 DHTKD1 F11R PYY INPP5B LENEP GAL3ST4 QPCTL TTC28 SLCO2A1 ZNF22 HMOX1 CASKIN2 AFAP1L1 LRCH4 GSG1 MACF1

Column: 41419_2023_5788_MOESM4_ESM.txt--Unnamed_71
Caption: combining the ARACNe inferred TF targets and the TF target database (ARACNe_hTFtarget_combined, Supplementary Table **S3**)  Supplementary Table S3
Genes (51): OSGIN2 CTSW TTF1 DCUN1D5 UBAC1 ARHGAP45 DNTTIP2 ARHGEF15 MYBPC2 CCND1 ABCD1 CLIC4 IL4I1 FAM111A TCF7 MYO1A PLAAT4 ZNF213 PLXNB2 COQ7 MAP2K1 WDR48 OSBP SORBS3 PPP2R5C RBPJL MYO1F UBE2Z DPF1 GTPBP1 TGIF1 SRPX2 RNFT2 PDE2A SVIL SNRNP200 TYK2 DENND2D COL11A2 PIAS4 TACSTD2 APBA1 IL6 MATN2 GNB1 ZNF225 CDC42EP1 SLC6A20 HSPA5 RUNX2 PRDM11

Column: 41419_2023_5788_MOESM4_ESM.txt--Unnamed_72
Caption: combining the ARACNe inferred TF targets and the TF target database (ARACNe_hTFtarget_combined, Supplementary Table **S3**)  Supplementary Table S3
Genes (48): CAPZA1 PRKAB1 SF3B3 PYGO1 EBNA1BP2 SGK3 LSM4 SPN STIP1 COXFA4L2 HLA-DMA SPATA2 TGFB2 ATP10A ETS1 EGLN2 NUP188 RECQL4 RNF34 FLOT1 NAP1L1 COQ5 RUNX1 ARPC5 UNK ZNF496 SLC46A3 INSR ZNF236 LYPLA1 CXXC1 TJP3 TIMP1 WWTR1 LAPTM4A WDR59 MTMR1 BIRC3 SLC39A9 EMP2 TG ABL2 TCIRG1 NUPR1 CROCC ADGRA2 IFIH1 MYO7B

Column: 41419_2023_5788_MOESM4_ESM.txt--Unnamed_73
Caption: combining the ARACNe inferred TF targets and the TF target database (ARACNe_hTFtarget_combined, Supplementary Table **S3**)  Supplementary Table S3
Genes (49): PLCD3 PGPEP1 GRK6 IL1RAP AGPAT2 RETN EXOSC2 EAPP PLXNB1 THRB ZCCHC3 FNDC3B USP10 SH2B3 AAMP PHLDA2 TBC1D5 DCTN4 RAB35 EPHA1 FAS TRIB1 SYDE1 CTNNA1 CUL4B TRADD HSPA6 RNH1 FYB1 PHLDB1 SEC23B GSN ITGA2B H3C11 PDE4C ETNK1 P4HA3 PC TRIM3 PPP1CA CSF1R TBC1D17 CDK3 FERMT3 TACSTD2 MYORG FLVCR2 LRTM1 GEM

Column: 41419_2023_5788_MOESM4_ESM.txt--Unnamed_74
Caption: combining the ARACNe inferred TF targets and the TF target database (ARACNe_hTFtarget_combined, Supplementary Table **S3**)  Supplementary Table S3
Genes (47): FAU CCT4 SH3GL1 DDX24 SERTAD1 B4GALT1 LY6G6D GPC1 IFNGR1 KYNU TLR6 VIM TLN1 SSR3 TIGD3 ZNF358 IREB2 SARDH TEX14 TNIP1 GAS2L2 FANCA MAPKAPK5 LY6K GPR65 S100A13 ECSIT ODC1 DNAJB13 ISG20 SNRK RBM23 GIMAP8 MKNK1 ABCF3 PURA IL6R CKAP4 HLF ZNF516 CEBPB H4C4 FBXL8 TAP2 ADAT3 NCKIPSD MAPKAPK2

Column: 41419_2023_5788_MOESM4_ESM.txt--Unnamed_75
Caption: combining the ARACNe inferred TF targets and the TF target database (ARACNe_hTFtarget_combined, Supplementary Table **S3**)  Supplementary Table S3
Genes (48): SERTAD1 LRRC43 DNAJC18 EFCAB5 PSTPIP2 SHC1 RBMS1 HECW2 GNL2 SLURP1 NPC2 MED30 BCAS4 TSKS PRKCI TRMT61A CCT8 SCNN1A FBXO32 EIF4EBP1 TRIM22 HOOK1 DDX17 HMGCL RFC3 CEBPG TMED2 KIF5A RAB2A ARF4 TIMP1 BLVRB CRELD2 CDC50B PPM1G NOXA1 PICALM PGPEP1 GRSF1 PHF21A ACTB ZNF532 ADAMTSL4 ARHGAP30 SEMA7A ANXA2 FANCC SMAD3

Column: 41419_2023_5788_MOESM4_ESM.txt--Unnamed_76
Caption: combining the ARACNe inferred TF targets and the TF target database (ARACNe_hTFtarget_combined, Supplementary Table **S3**)  Supplementary Table S3
Genes (48): EHD2 COL18A1 IKZF4 B3GNT8 TES MYL4 TIE1 SEC31A NDRG2 VAMP5 TNFAIP3 H1-3 USP11 GOSR2 PRX GNPAT ZNF561 USP10 BCL2L2 BTN3A3 SERINC3 TAOK3 CLCN7 BOLA3 SLC25A42 UNC5B TRAFD1 GBP2 PRP4K ASRGL1 ADAM15 SLC2A1 C15orf62 LPXN ATP6V1B1 H2AX ZNF800 TRPM2 ZNF70 GGT1 ATP6V0A2 TBXA2R GCA IGF2BP3 PAPOLA TOMM22 NRBP1 KCNK7

Column: 41419_2023_5788_MOESM4_ESM.txt--Unnamed_77
Caption: combining the ARACNe inferred TF targets and the TF target database (ARACNe_hTFtarget_combined, Supplementary Table **S3**)  Supplementary Table S3
Genes (48): TMC6 HMOX1 PRRT2 RASL10A NUDT21 EIF3L DLL4 NEK6 SLC6A6 OSBPL3 TXNIP LRP4 TMPO RPS6 ABHD2 RPN1 IRX5 HSPA14 TCF12 NOD1 ABCE1 CRYBG2 ALDH16A1 TNFRSF1A ZSWIM9 BTG1 EPSTI1 TMEM161A CTBS ZSCAN20 KCNE3 GPA33 SPRY4 CXCR5 INSL3 C6orf89 NDOR1 TUBA8 SLC7A4 PPT2 FBLIM1 LAMB1 RPL23 SPTBN4 SHBG ADRM1 RIPOR1 HRH1

Column: 41419_2023_5788_MOESM4_ESM.txt--Unnamed_78
Caption: combining the ARACNe inferred TF targets and the TF target database (ARACNe_hTFtarget_combined, Supplementary Table **S3**)  Supplementary Table S3
Genes (45): SYPL1 EWSR1 AGRN IL15RA GATM FZD4 LINGO3 EFNA1 CRKL SMPD2 TMED4 AMOTL2 ACLY KRR1 TNFRSF1B SYAP1 ACVRL1 CASC3 JRK IER5L UBE2G2 KCNJ11 MRPL30 TLE5 KCNQ1 CCL17 IKZF5 RAD51C HTRA2 VDR BIRC3 SPAG9 KCNJ14 SCAMP2 SEMA4D TRIM27 CDC42EP2 PSD4 RDH13 IQGAP2 POGK CD52 JAK3 LDHA RNF19B

Column: 41419_2023_5788_MOESM4_ESM.txt--Unnamed_79
Caption: combining the ARACNe inferred TF targets and the TF target database (ARACNe_hTFtarget_combined, Supplementary Table **S3**)  Supplementary Table S3
Genes (46): SMAD4 ISG20 KALRN LGALS1 PCGF2 XPO6 WNT2B NLE1 CDKN2C HK3 ATG5 VIM RUNDC3A PRDM1 CCNJL SPAG9 GAL3ST2 TFRC TMED9 B4GALNT3 CHRM4 AGPAT1 TRIM38 PDIA5 DNM2 DNAJC7 KATNA1 CEP55 INTS8 FGD2 FER TAF6L SMPDL3B MIB2 PLVAP TPRG1L SH2D4B CD93 GNAI3 ANKFY1 SYT11 UBE2M BLOC1S1 SLC5A2 LAMB1 IL18BP

Column: 41419_2023_5788_MOESM4_ESM.txt--Unnamed_80
Caption: combining the ARACNe inferred TF targets and the TF target database (ARACNe_hTFtarget_combined, Supplementary Table **S3**)  Supplementary Table S3
Genes (45): TRMT1 NCKAP1 WASHC4 SMARCA4 GFAP BRME1 BCR NNMT SEC11A FRMD8 PPIL1 TAF15 CXCR5 COPS7B L1CAM FAM131A WEE1 ADA2 KPNA6 CFAP157 LRRC61 LOXL2 NRL TNFRSF10B MTMR14 CBX5 AHDC1 KATNA1 LDHA RAB11B LIMK2 SPN GABARAP ZCWPW1 SH3GLB1 FERMT2 NUP155 SEC23IP BCL2L2 VAT1 USF2 TIMP1 TMC4 ZNF524 CHRNB2
